Paper: PMC1664580
Source: Rummagene, which extracts columns of genes from supplementary tables. Genes are given as human symbols even where the study used another organism, and not in the table's order.

Column: 1475-2859-5-34.nxml--Enzyme
Caption: phase and at the same growth rate are shown in Table 3 and Table **4**  Specific enzyme activities in BL21, BL21/pOri1 and BL21/pOri2 strains grown in the chemostat system at the same growth rateHEKGPIPFKFBPFBAGPDTPIPPCPKGPDHPGLPGDRPERPITKTACSICDICLAHOGDSDFHMDMACPCK
Genes (15): CS, A4GALT, RPIA, FBXO3, TKT, FGFR1, GNPTAB, PGD, TPI1, EPHA3, FH, GPI, SDHD, RPE, LIPH
